Gene lists read by software from the paper's tables and supplementary files (Rummagene). Names were converted to human gene symbols, whatever the organism studied; row order is not kept.

Genes (1828): CDC42SE2 RPL5 GJA5 CLIC1 ALDOC HMGA2 PAFAH1B2 ADAMTSL4 MYO1D DDR1 ZNF224 MACROH2A2 CELSR1 MSN H2AZ2 MYO10 CLIC4 TMX1 FLNB ACTN1 KRT14 S100A16 ITIH2 ADAM10 VPS4A NHERF1 MFAP5 ALDH9A1 TMEFF1 ARPC3 BLVRB GLIPR2 UBC RGN CAD PFKL NDNF BAG5 SLC7A4 MCTP2 COL1A2 QPRT LAMTOR3 M6PR TSPAN1 NUDT5 RPL11 NOP56 CD82 CAPN6 FARP2 ARHGEF39 MYO9A NRP2 AP2A2 ITGB2 NCCRP1 KPNA4 ARPP19 SOD1 NANS DDB1 RAB34 MAP2K1 PSMB2 COPS5 CCT2 RPL30 SDK1 ARF6 COL6A6 YWHAQ EFNB1 PPFIA1 SLC16A3 KRT9 SLC44A2 SLC26A2 CMTM6 ELP1 RAB5A TWF1 CLDND1 H3C1 UBQLN1 XRCC5 SUMO2 H2AX EPB42 LAMTOR2 RPL35 PGM1 RPL9 DHX35 PSMD1 ITGA2B HGS GCC2 SLC28A3 NHLRC3 ACTBL2 CNN2 C3orf49 VAMP8 AHCY CLMP NHEJ1 FDPS STK24 ECM1 IPO9 RPS10 MOB1A SRGAP2 SERINC3 GGH RRBP1 HMGCS1 YWHAH EDNRB FLVCR1 EHD1 SCAMP3 DIP2A PARP4 STUB1 HMCN1 PAK2 DBI GFUS MCAM ISOC1 COL9A1 DNAJA4 AASDHPPT HSPA6 NDRG1 USP10 TRIP10 IFNGR1 STX6 SRC GLOD4 RAB1B MYL12B EIF5A SCN1A ADGRE5 ADAM7 ITGA6 GNAQ C8A CSNK1G3 ATP6V0C LRPAP1 RPN1 C4A KCTD10 FAM171A2 WDR64 RHOU GNPDA1 S100A9 ATP6V0A1 MARVELD1 KRT10 HDAC2 RPS16 GP1BB EIF1 RAB23 IFITM1 PHGDH NPTN STIP1 NUDC ABI1 ADSS2 PFN1 TUBB8 H2BC11 SEMA4C RAB31 EHD4 CDC50A SPARC FCGBP SEC16A OTOG RAB7A CDH1 DNAJA1 PDCD6IP DNMT3L TTC21A MYH10 OLA1 TAOK1 CPM PTPRF SF3A3 GDI2 TSPAN3 STX12 PRSS8 SCLT1 PLD3 A4GALT CDC42 PLSCR1 EZR DARS1 TRIO S100A11 SH3BP4 CYFIP2 VCAN STRAP MYL3 APOA2 LRP1 CEP44 PANX1 CTNNA2 EGFLAM RPL21 PSMD10 TTC7B DNM1L RPS24 IDE SNX2 F8 CHMP2B TUBB3 PLXND1 SLC20A1 COPS6 ADIPOQ CFL1 EML2 ETF1 CROCC RASA3 PSD3 CDKN2A LIN7A ALPG CTNND1 COL9A3 TSPAN15 PSMC1 DCXR RNF123 SERPIND1 LLGL1 FAT2 SNX18 CTSB CLTB GNB2 LAPTM4A NTN1 BLMH PALM3 NRP1 VPS37B KIF23 HAPLN3 RPL6 RPL3 FLOT2 GNAS PPP1CC PRSS23 CERT1 ITGB3 PSMB7 SLC6A19 GSTP1 GDI1 SERPINA10 CAND1 GSTO1 CAPZA1 ARCN1 WARS1 H2BC18 INSL4 PCBP1 LAP3 TPM1 PPP1CB EDIL3 TTC6 PLXNB2 ZDHHC5 CLTA RPS27A EPRS1 DNAJB6 COPB1 BAIAP2L1 EPB41 NLRP2 CD320 TSG101 SHISA5 EIF3D LHFPL6 FTH1 SLC3A2 MYO1C SPAST STOM PDE6C UGP2 TUBB2A ITGA3 FAM234A MOXD1 COL3A1 NME1-NME2 COCH COPE TOR3A EPHB3 OTOF CRKL SF3B3 MYH9 KIF12 TARS1 QSOX1 XPO1 LTBP1 EIF3L EEF1G ITGB1 PSMD6 PGLS FKBP1A SLC38A2 CTNNAL1 COL5A1 CSNK1A1 SNRPF ABI3BP XYLT1 CSPG4 EHD3 SDC2 CFD PLG DCST1 RANGAP1 SOX30 F2RL1 CHP1 TPR GABARAPL2 NDFIP1 PTGFRN P4HB BRK1 EIF2S3 PCMT1 RAB1A TMPRSS2 TG COL4A1 C4BPA RPA1 SLC4A2 TUBB RPS15A SRM PCM1 C2orf72 DNAJC5 SPRYD7 CD46 F11R IGSF8 S100A13 CARM1 ATP13A3 A1BG ATP2B1 HNRNPDL COL18A1 HNRNPF CUL4A PSMA1 VPS36 RRM1 UEVLD NAA16 SFN AIMP1 CAV1 BRCC3 JCHAIN DDX6 SLC29A2 DLG1 COPZ1 SLC9A1 PPIA SPPL2A DDAH1 WLS C8B VPS37C DERA C1QBP VPS28 RAP1A KRT16 UBE2N USP6NL SRSF2 CTSV ERVW-1 FSCN1 POSTN FAT1 SEC22B ITGA2 SERPINA7 VARS1 CBR1 LOXL2 RAB8B ESD CSF1 COLEC12 ADAM17 SLC5A3 MPP2 VAMP3 AIMP2 CEP55 COL11A2 UMAD1 CD58 EPHA7 PSMB6 AKR1A1 COL1A1 EGFR TUBB1 DNAJC7 SRI SEPTIN2 PODXL2 TMSB10 TSPAN4 BROX NAPG LCP1 FHL1 CHMP4A HABP2 NEFL PLAUR DSC2 JAM3 HSPA4 SLC39A6 EIF3G TBC1D4 ZFHX4 HP TMED10 GARS1 TNXB HSPA8 RPS21 DPY30 TOLLIP HNRNPD H2AC21 IL6ST COPB2 GFM2 PSMC3 TAGLN2 BCAP31 PTPRZ1 WWP2 CIB1 SNRPD1 ANXA7 BTN2A1 CAPNS1 ZNF317 TSPAN14 ANXA2 CLIC3 H2AC14 HNRNPH1 TIMP2 ENAH TNFRSF10C TM9SF3 ACTR1A RPS28 COL2A1 STAM CAPG FMNL2 ATP6V0D1 B4GALT1 TNPO3 PROS1 PSEN1 ADAM8 ABCE1 PLOD3 TMEM87A APOB HSP90B1 FRAS1 ATP6AP2 ST14 JPT1 YWHAB ENG ITIH3 LY6E SNAP29 GAPDH RUVBL2 HLA-A EIF3I YBX1 ABCA12 SSBP1 STX4 TM9SF4 CDK1 RPL7A LRATD2 RNF167 PSMD12 ICOSLG RPSA GNAI3 GIPC1 ALYREF ADK CD47 NID1 PSMA4 IGSF3 PTK7 LAMA2 COL15A1 SLC19A1 ACTB SLC39A14 CTNNA1 RPL36 RHEB MAMDC2 PFDN2 TUBA1C LAMP2 GFPT2 UNC5B PPA1 KPNB1 EPB41L2 PRSS1 BANF1 KRT6A GRK6 LDLRAD3 UBE2D3 FLG KRT78 PLEC TOM1L1 EXTL2 KARS1 SERPINA6 DDX39B GPC4 FREM2 NPEPPS CMPK1 ITGB5 NECTIN2 TNFRSF10B RMDN3 VAMP7 TUBA1B RPL27 FASN COTL1 GPM6B EIF2S1 FLT1 CFL2 OMD RHAG CFP ALDOA ANXA11 PACSIN2 SEPTIN9 GJA1 PSCA CCT6B H1-5 ISYNA1 RHOG APLP2 TPP2 IGL STX7 COL4A6 CTDSPL STXBP2 AP1B1 COL4A2 EIF4A1 STAMBP HNRNPC YES1 SPTLC1 PDCD10 CNNM4 ACTG1 DST CAPZA2 OCLN EIF3A CSNK2A1 CDH2 EPCAM RPLP2 RRM2 SLC31A1 FERMT2 LAMB2 CLDN7 TFRC SEPTIN11 ACTR2 IST1 AHCYL1 CDK16 M1AP MACROH2A1 IQGAP1 HSPA9 LAMC1 ROCK1 RPL13 C7 CASK ITM2B MYH14 IPO7 RPS9 PSMD14 PITPNB OSTM1 MPP1 TMEM192 RPS3A CBR3 CYSTM1 LGR4 NRAS PSMB5 PPP5C ALCAM ERBIN COPA GPR107 MDH1 PAG1 BSG EIF3J UBR4 EFTUD2 SNX9 PCNA HINT1 TSPAN18 CNTN1 CD2AP HCK NECTIN1 RPS11 NOTCH1 SFPQ LAMA1 JAK1 SNRPD2 NCKAP1 RPL18A SSRP1 SLC39A8 PSMB4 ASNS EIF4H MGAT5 PXN RPL14 GRB2 RAP2B LIN28A SDC1 SNF8 DPP3 SERPINF1 RPS27 AFDN PTPRK LRRC1 ADRM1 FOLR1 TBC1D10B RPLP0 SLC6A8 HNRNPK B2M TJP1 S100A10 RPS4X GNAO1 SMPDL3B GALNT1 MAN1A1 RPS23 CLU CSTB PLP2 S100A14 PPP2CA ACAT2 MAT2A BHMT RAB9A SNX27 HLA-B KRT6B APEH TENM3 ARL8B PTPRD DHX9 KPRP NAGK ABCA1 LAMP1 FLOT1 RAN NCR3LG1 VCL F2 FAM168A GRHPR PLS3 HNRNPL VTI1B C8G SDCBP EIF3H PSMC4 RPL17 APOA4 MFGE8 TMEM106B FCN1 G3BP1 GREB1L NXF1 ORM1 SARS1 HSP90AA1 FKBP4 ICAM1 CDC37 EPN1 DCTN3 NOTCH2 CFH PPAT NEB FAM171A1 HNRNPM CLEC11A RHOA DLAT LDHA TPI1 ACTR3 DIP2B SLC4A1 RRAS TIMP3 EPB41L5 MARCKS APOH KRT18 UBE2K RAB6A MEGF8 RPLP1 CPB2 DLG3 VASP CPNE3 PACSIN3 CPN2 SLC43A2 CDC42SE1 TNFAIP3 SPOCK3 SPART KRT8 CLEC1A NSF IDH1 FERMT3 MYBPC1 CD109 TEX10 MYO1E FBN2 PRDX2 C2CD5 MYO18A SERPINC1 AP2S1 RACK1 PPFIBP1 F3 SERBP1 BASP1 MYO1B GOLGA7 SERPINA1 GINM1 TMEM237 DAGLB NCAM1 RPL23A NAPA SLC30A1 IGK RPL8 SLC39A10 DCTN1 CANX KRT1 RAB21 RBBP7 ITCH PIP4K2A PXDN ERVH48-1 DSC3 NEDD4L CD55 HAVCR1 RNF128 GPC3 EPS15 YWHAG CCN3 USP9X H2BC26 CA12 MCM6 RPL13A SORT1 DUT CFB PTGES3 MTHFD1 MBLAC2 MVB12B QARS1 HNRNPAB RPS20 SLC6A9 MAPK1IP1L RPL24 ZNF511-PRAP1 TCP1 ARMH4 SLC7A6 SPINT1 BAIAP2 KPNA2 P2RX4 LRP6 KRT6C FLG2 SHCBP1 GAS1 PCBP2 ACTC1 TTYH3 ATP6V1G1 PCDHB3 GM2A GOLM1 SRGN MYADM SLC7A1 ARPC4 EIF4B DSTN ZC3HAV1 EPS15L1 PSMD7 UGGT1 UBA1 ARL3 CHMP3 CKMT1A APP GNG10 UBXN1 BCHE JUP ATIC BZW1 AARS1 PRKCI ARPC5 PCDH7 SCAMP2 VTA1 GNAI1 CPVL NUP210 CCT7 GPS1 TBCA HPRT1 SUGT1 GP1BA CHMP5 SEPTIN7 MXRA8 PEF1 LMAN1 EIF4G1 GSPT1 APOA1 FYN COL12A1 PKN2 PYGL RAC3 MPZL1 EEF2 CDC42BPA GNB4 TNC RPL27A CAST MYL6 HNRNPA1 CC2D1A NACA MCM2 CLCN5 RPL7 RPL23 FGA DCBLD1 ITGB4 BCKDHA YWHAE DCTPP1 CCT3 RAB11A LMNB1 PSMD3 WDR1 SLC16A1 MVB12A PNP ATP6V1E1 GPRC5B RUFY1 ITSN1 BMP1 STXBP3 L1CAM SEC11A RTCB ANXA6 SKP1 NF2 GNG5 ITGA1 GNAI2 VEGFA STARD3NL DIS3 AHNAK RPL15 SLC6A6 ABRACL SERINC1 CNDP2 UBE2L3 CD5L RPS7 EFCC1 COL6A2 AP2M1 NIBAN2 SCN2A RAB18 PTN FN1 GAK AKAP12 NPTX1 G6PD STX8 MORC4 HSPA5 HEBP2 RALB MMP14 LHFPL2 AOC1 PFDN5 ABCG2 MFAP3 TTR RBBP4 VANGL1 HSP90AB1 TALDO1 RHOB SND1 S100P TMEM132A RPS17 PPME1 AHSG RAP2C EPHB4 CHORDC1 DYNLL1 RARS1 NOP53 ITGA4 PDCD5 COL5A2 PFN2 TSPAN6 TM9SF2 FAS CPE PRDX6 VCP SLC29A3 EIF3B GPX3 PLXNB1 TRA2B CCT4 MUC15 PHACTR2 UBTD2 KRT17 RFTN1 CCNY EME2 COPG1 PSMB1 GPR32 RPL35A SNTB2 PARP1 IGF2R LGALS3BP EMILIN3 COPS2 BOLA2 HAPLN1 ROBO1 POLR2H U2AF1 LMBRD1 DHX15 NDRG3 ITIH4 ATP1B3 PTTG1IP PTPRG AKR1B1 SYNE3 TPM3 SLC39A4 GCN1 CACNA2D1 IQGAP3 CLDN6 SLC7A5 SNX5 PHACTR4 HAS2 LRRC59 MET SPG11 PIP4P1 FARSB CYCS FETUB UBA6 SQSTM1 COL9A2 OTUB1 DCD DSG2 SLC11A2 SYT1 SUSD5 RPS19 AK2 ENO1 CADM1 CA2 PABPC4 HSPE1 SLC12A2 F5 ACP2 HCFC2 SCARB1 TOP1 SEMA7A COL6A3 ACP1 RPL4 PPP2R2A PGM3 PPP2R5C PFKP CALM2 SLC45A4 RPL19 AGRN PSMC5 ADAM9 LSR ATP7B PLAC9 DDT TMEM59 SPAG9 CPNE8 CCDC50 ISM2 SLC2A1 GANAB COL14A1 FMC1-LUC7L2 NASP GC AIF1L RRAGC SNAP23 H3-7 RAD23B SLC16A10 PSMC6 PSMC2 CCBE1 CACYBP CLINT1 IGF1R PTPRJ SLC6A20 PKP3 ATP6V1D EPHA4 PKHD1L1 CAPN5 PSMD13 SVIP ATP1B1 JAG2 C1QTNF3 PTX3 SPHKAP MARCKSL1 RAB10 TRIM23 AGFG1 TET1 RPS12 H2AC20 OXSR1 RO60 F13A1 MAP4K4 VLDLR RAB22A PLXNA1 NAP1L4 KRT19 CD9 SYPL1 PIP4K2C SLC1A3 C6 ENPEP NR1D1 GDE1 ALDH16A1 LY6G6C SMIM1 MVP STK26 GOLGA8Q LARS1 CSNK2A2 CD81 PKM PPBP PPP1R12A EVA1B MICALL1 DDX17 TF NDFIP2 KRT7 DDAH2 KNG1 MEAK7 UBE2I GNA13 LMAN2 RHOC TXN ULK3 SLC35F6 RCC2 ASS1 NPC1 FGFR1 DNM2 TINAGL1 H3-3B GDPD2 SLC12A4 MARS1 ADAMTS3 SNX6 CLIP1 DAG1 PLEK DBNL EPB41L3 ST13 PPP1R2 RPS25 ACACA UFM1 FBLN1 PFAS TKT LDLR ADGRG1 SDK2 SLC19A2 PABPC1 EIF3M HNRNPA2B1 CLTCL1 PA2G4 SLC7A2 RAB2A TNPO1 SHMT1 FLNA PLXNA2 SPTBN1 MDK NME1 EIF3F PSMD2 BNIP3 FRRS1 TXNL1 PLSCR3 PLAT CAPN1 SLC38A1 C9 KRT5 USP5 CKAP5 ARHGEF2 ITFG1 PRDX1 PTPRS LASP1 SVEP1 ITGA5 SLC4A7 COPS4 GLRX3 DDX3X PRMT1 RPL10 GNA11 SLC1A5 PGK1 APOM VPS35 SERPINA5 FAM168B C5orf58 ATP7A DYNLRB1 RUVBL1 ATP6V1H MPIG6B ARF3 DMD FRK MME SLC12A9 SLCO4A1 PSMA5 SERPINF2 HSPD1 DYNC1H1 SERINC5 H1-4 THBS4 S1PR2 SOX5 DPP4 CEMIP2 PSMB3 TXNDC17 CXADR RPL29 ATP6AP1 BST2 PLEKHB2 FBN1 NCS1 BCAM MAN2A1 SYNE2 CAB39 ARF5 CLTC ARHGDIA PLTP SLC7A11 TXNRD1 PSMG2 TJP2 COL10A1 LIN7C CFI CEP295 LAMTOR1 PGAM1 ATRN COL6A1 PIN1 CEP295NL SUPT16H PAICS ZDHHC20 INSR ITGAV CHMP1B SLC20A2 VPS25 ERBB2 SPARCL1 PRG4 ACAN SLK PTPN11 PHLDA3 CD276 NEFM ARF4 AP2A1 SLC44A1 CNNM2 TPT1 FGG SLC22A5 GP9 PDLIM1 TSPAN9 H1-0 C12orf75 S100A8 RPS15 RACGAP1 CDH5 SLC38A9 GAP43 SPTAN1 PGP LCORL WDR77 BGN TPM4 FBLN2 MPP7 YWHAZ SLC34A2 RAB5B SH3GL1 RPS2 NARS1 MTAP GLTP CHGA TSPAN7 GART NUMA1 S100A12 STXBP1 LYN REEP5 KRAS DCTN2 PRMT5 HBB SHTN1 INPP5A SET USP14 C11orf52 KIF5B LAMB1 CARHSP1 MCM4 RPS18 RALA HSPA1A DNAJA2 MYOF EEF1E1 RPA3 LRP2 MDH2 COL4A5 CRISPLD1 ACHE CNP GNG7 HUWE1 RRAS2 FSTL3 DSP ULBP3 RPS6 HTATSF1 PKP2 MASP2 CHMP1A MASP1 AFP SCARB2 CD151 LUM VTCN1 OSTF1 CLSTN1 LAMA5 STMN2 PROM2 VIM H1-2 TOM1 EMILIN2 LAMTOR4 FARP1 ACOT7 FABP5 CUTA PAFAH1B3 GSN PIP4K2B PPP2R1A CAPN7 ACO1 DTNB HRAS PIP5K1A STC2 FTL NELL2 HSBP1 RDX VWF ANO6 CCT8 LAMTOR5 CD44 IL12RB2 DIAPH1 FAM151A AIDA ATP2B4 HBA2 EDF1 AP3B1 A2M RAB14 ACTN4 HSPH1 HRNR ARPC1B SYDE2 TMPRSS13 ITIH1 NICOL1 RPL18 RPS14 VNN1 CSNK2B PRPS2 AGT PTBP1 VBP1 ILK CLDN12 PSMD11 RELL1 RPS5 TEX15 PDE8A CCDC110 ACTR1B TUBB4B CAP1 UXS1 CAPZB LTA4H RNF13 TPBG RAP1B HMMR SLIT2 ALPP MUC1 LAMA4 ERVV-2 TFG NCSTN GNG12 RAB13 HSPA1B IARS1 KHSRP F10 PSMA3 YARS1 TM7SF3 ADGRL2 CP HS6ST2 SLC2A3 GNB1 PLS1 PARK7 APOE ZYX LIN28B ACSL4 OLFML2B GPC1 ADH5 VPS29 RPS3 HPX C5 IFITM3 PHPT1 ANXA5 LGI1 STX2 ANTXR1 DOCK9 ARPC2 RAB5C USO1 ELOB CCT6A SLC46A1 COPS3 NAP1L1 AP1G1 TGFBR3 ATP12A RELN RPL12 RAD50 PLOD1 EPPK1 AFM PGD VWA1 KIAA0319L SERPING1 RRAGB RPL32 SHISA2 TUBB4A GJC1 MMP15 CHIA SLC49A4 S100A7A GPC6 CHMP4B LRRC57 CD99L2 ATP2B3 LGALS1 CTTN CD63 SPINT2 H3C13 ATP11C AGTRAP PSME3 IPO5 CHMP2A RAC1 IL1RAP ANXA1 ACP3 CTNNB1 SH3KBP1 SCRIB ARRDC1 PEPD ARL15 HNRNPU SRSF3 CSE1L MMP19 HSPB1 HIP1R VCAM1 KRT2 GLO1 PICALM CKB TNIP1 RPL10A NEO1 STMN1 HNRNPR RANBP1 RSU1 TLN1 VAMP2 CRTAP DCPH1 CORO1C NUTF2 TNIK TMBIM1 HSPG2 SH3GL3 MXRA5 ACLY RPL28 CPN1 F9 TMA7 CYB561 UBE2V1 PRKAR2A SERPINE2 HGFAC PSAT1 PI4KA PEBP1 REPS1 UCHL1 CPD SLC6A15 RPS13 RAB20 NID2 GPM6A FZD5 ATP1A1 UBE2M RAP2A ILF2 RPL22 PTP4A1 SCAMP1 H4C1 RPL34 ADSL BPNT2 CST3 PLXDC2 SERPINB9 XRCC6 PPP1CA GULP1 MELTF GOT1 RNH1 TUBA4A CTPS1 NPM1 SDC4 CD59 PVR RTN4 AURKA EEF1B2 VPS4B MAPRE1 LDHB RPL31 CD99 PSMA7 HRH1 PROCR RAB35 ALB MITD1 PPM1B RP2 NTN4 FZD7 SLC5A6 ROR2 CYFIP1 CNNM3 ATP6V1B1 EIF3C VPS26A MINK1 RPS26 CLEC16A CCT5 FGB ADA STEAP3 CSF2RA APRT ECE1 STON2 PAK4 BAG2 NUP43 THBS1 GPI COMP CPNE1 STX3 MBL2 ATP6V1B2 EEA1 ENPP1 PRKDC PAPOLA RPS8 MIF VAT1 RPL26 APOD EEF1D MGRN1 AP2B1 EPHB1 IMPDH2 RAB8A LYPLA2 PSMA2 NHERF2 PSMA6 TGOLN2 KIDINS220 NUCLEOLIN SLITRK5 HEG1 PTPRA RCN1 MMP2 CYRIB C3 ELOC TTC29 SLC29A1 TRIM28 PDCD6 DIRAS1 ADAM15 YKT6 CD93 RNF149 EFR3A EEF1A1 ATP6V1A PTMA VTN AHSA1 PRPS1L1 LAMA3
Column: Table1.XLSX-Supplementary_Table_1-Unnamed_1

Genes (1367): RAP2B NHERF1 S100A12 TLN1 PTPN11 PRPS1L1 TUBB TMX1 CLTB STMN1 EPB41L5 LMAN2 PARP1 PA2G4 SH3GL3 PLXDC2 NUDT5 PTPRK HRH1 RPL7A KRT18 CDH5 RPLP2 HMCN1 HSP90AA1 EIF3J PPAT EIF3M TG UGGT1 PSMA1 SDK2 ICAM1 DSG2 LGR4 LRP6 COPB1 TPR CTNND1 MPP7 CFP RPL21 SVEP1 SEMA4C EEF1A1 NDRG1 CSNK2A2 GART GIPC1 RRBP1 RPL35 HGS FN1 PSMD12 ITGB3 ITGA5 NACA STX2 ITGB1 SLC2A3 VPS28 IGSF3 GNB4 CSTB BAIAP2 HEG1 MVB12B IFNGR1 COL6A2 FAM234A ILK CXADR FLVCR1 HSPA9 RPL13A PFN1 UGP2 SEC22B PLD3 MVB12A FBN1 RPL7 COL10A1 APOB FLOT2 COL5A1 ATP6V0A1 DDX39B SPTLC1 ABI3BP YARS1 LYN DDB1 IL1RAP MXRA8 LRRC1 NDFIP2 YES1 RELL1 FBLN2 STX12 SPTAN1 NECTIN2 MMP14 H3C13 RHOU EIF3L CHMP3 PSMC3 FTH1 SNX18 PSMD10 PSMD13 MCTP2 AIDA RPL30 PPA1 CSE1L DOCK9 RAB23 WWP2 F10 NEDD4L SCAMP3 STRAP NHLRC3 RAC3 RHOG MYO1B JAK1 EMILIN2 LCP1 UBA1 OSTF1 TGOLN2 FARP2 EPHB4 COPS2 ITGA2 SLC7A4 TUBA1C DCTN2 PIP4K2B MYO18A PLEK CBR3 LGALS1 VAMP3 LY6G6C RPL10A HNRNPU DDAH2 U2AF1 CD55 RRAS2 PSMD3 G6PD PROM2 COL3A1 STX4 YWHAB FGG ENG YWHAE SPINT2 MMP2 HSPG2 CNTN1 ARPC3 KPRP STK26 KPNB1 IGF2R SH3KBP1 COL14A1 RAB2A PTP4A1 CAPNS1 GPC6 STX8 PTPRZ1 B4GALT1 CLU ZDHHC5 EZR EIF5A CLIC3 RAB18 DNAJC5 LRP2 RPS5 RAB22A PSMB3 SLK ZDHHC20 CNN2 ATP7B STON2 DBNL SND1 CHMP4B PLXNA1 CUL4A ARHGEF39 PPP1CC LAMA1 TMPRSS13 JUP SPAST HLA-A ROCK1 SLC38A9 TTC7B MFAP3 SLC11A2 PTGFRN CPD ROR2 AP2B1 S100A16 TSPAN7 SLC38A1 CAP1 ACP1 VPS36 DCBLD1 TPI1 ACTG1 CPNE8 ADSS2 NTN4 SLC6A15 WDR77 MARS1 LAPTM4A PEBP1 TALDO1 TPT1 RAC1 MCAM FSCN1 COL1A2 ATP6V0C HSP90AB1 RUVBL1 EPPK1 HNRNPR SLC16A10 NCAM1 EIF3G RHOC PRDX6 QARS1 COL9A3 HSPA5 ANXA1 SPARC SERPINB9 ALDOA LRRC57 GULP1 NIBAN2 PLS1 RALA RFTN1 LAMTOR1 RPS3 KRT6B FRRS1 TTR TOLLIP NEO1 GOT1 SLIT2 VAMP7 MYO1D DLAT DNAJC7 GNG12 PTBP1 GJC1 EVA1B CLDN7 HSPD1 CYSTM1 ITGB4 RPSA FMC1-LUC7L2 EEF2 M6PR VWA1 EIF4H MYO1C TOM1L1 PRKAR2A SLC7A11 S100A9 PSMA7 RBBP4 TSPAN15 TNPO1 GNAI3 TSPAN4 STXBP3 GCN1 ECM1 SYT1 DYNC1H1 STEAP3 LAMTOR2 ABI1 RPL18A KIF5B RRAGC PSMD2 GP1BA GNAS H4C1 FBN2 SLC6A6 EPRS1 TAGLN2 FOLR1 NUCLEOLIN GNB2 SLC3A2 RPL27 RPL23A XRCC6 XYLT1 ARHGDIA ADGRE5 IDH1 TMEM59 TUBB3 HIP1R UMAD1 SRI PSD3 YWHAQ SLC38A2 TM9SF2 RAB34 RACK1 RHOB RPL13 RPL10 RSU1 NUDC GDI1 ENAH VIM EIF4A1 CCNY CTNNA1 SNX6 FZD7 CHMP2A HNRNPA2B1 BST2 LY6E BZW1 TNC FBLN1 SFN MOB1A CANX KIAA0319L FKBP1A LDLRAD3 INPP5A BLMH STOM MFGE8 NME1-NME2 CDH1 GNAI1 SDCBP GNA11 CCT4 PAK4 RPL26 COL6A1 H2AC20 RPL19 RPS7 TMED10 PI4KA UBE2V1 SNX5 UCHL1 RPS21 SLC1A3 UBE2K SUSD5 MYO9A RTCB OXSR1 SERINC5 CDC37 RELN SDC2 CASK SNF8 EDIL3 PKN2 RAB5A LIN28A DNAJA4 RPL8 DSP RALB CLDN12 SPPL2A DNAJA2 COL4A5 HPRT1 MTHFD1 GPX3 YWHAG ANXA2 RPL34 TXNDC17 PACSIN3 SEPTIN2 AP2M1 LAMC1 SHCBP1 ADA CSNK1A1 PSMD11 ARPC1B CDKN2A RAB7A HP PPP1R12A TRIM28 ANXA5 DSC2 COPZ1 AP2A2 APRT SNX9 CAD UBE2M ADAM9 ITFG1 ELOB CAB39 RPL29 GSPT1 THBS4 AARS1 ABRACL SLC7A5 PARK7 SET CCT6A BTN2A1 DMD SLC12A2 RPS10 CAPN5 COL2A1 GPS1 CTNNAL1 ADAM17 KHSRP SH3BP4 PRG4 NTN1 HSP90B1 VCAM1 GSTO1 FSTL3 SCAMP2 SLC7A2 FKBP4 PTPRG MARCKSL1 PGD RPS12 LYPLA2 FREM2 PSMA2 ADK REEP5 LTA4H GRK6 DERA C1QTNF3 TSPAN3 PDCD5 LMBRD1 PTPRF PSMA6 ACTN4 CD47 RUVBL2 CLDND1 ATP6V1A PPP2R5C PSMA5 CSF1 TNFRSF10B CDC42SE1 NPTN PARP4 CKMT1A RPS18 PALM3 EPHA7 MDH2 RPL9 MACROH2A2 CD63 ANXA7 AIMP1 ADGRL2 RAB5B RPL3 HAS2 ADGRG1 PLS3 HSPA8 IST1 NAPG LTBP1 NPTX1 SPARCL1 DST NRAS RASA3 TRIO STAM RPLP0 ITCH GSTP1 RPS14 GM2A TBC1D4 STC2 RAP1A EIF3I LAMTOR5 TBC1D10B BCAM GCC2 C3 GJA1 EHD4 CD151 PGM1 RPS24 MGRN1 LHFPL6 SARS1 RNF128 A2M CDC42 BCAP31 AP1G1 MICALL1 FABP5 YWHAZ SLC26A2 TPM1 SRSF3 RAB20 PTN AKR1B1 SLC39A14 COL1A1 APOE IQGAP1 GRB2 EEF1E1 PGK1 NID2 MYH10 CMPK1 PHLDA3 SLC12A9 TAOK1 PHACTR2 ADAMTS3 RPS8 ABCE1 TFRC TGFBR3 BROX FGFR1 MAP2K1 COLEC12 RAB11A ADAMTSL4 RPS9 PPFIA1 GINM1 PSMD6 CD99 TXN CD81 NUTF2 SERBP1 VPS37B LMAN1 LSR MYADM TPP2 ALPG NDRG3 RPS15A KIF23 COPA CKB DCD H1-5 FAS FTL CACNA2D1 TSPAN6 YWHAH COTL1 STX3 ALCAM ALPP LAMP2 INSR ITGA3 CHMP2B LAMB2 SNTB2 SLC7A1 SPTBN1 ATP6V1B2 TARS1 ADAM10 HSPH1 SLC4A1 AP1B1 TUBA4A DIP2A PLXND1 P4HB ITGA6 JAG2 BASP1 CDK16 COL12A1 NAPA GLIPR2 RPS26 ATP6AP2 MEAK7 DUT TMEM132A GPC4 ANXA11 AGFG1 HMGA2 ANXA6 ATP6V0D1 AGRN ACAT2 PTGES3 YBX1 TNXB CLDN6 RPS16 MVP NOTCH1 S1PR2 CAPZA1 IFITM3 DDR1 PSMC5 S100A8 NSF C8A PRKDC RPL4 DNM2 MYO10 CD46 FLNA STAMBP F9 RGN GNG10 TUBA1B SCAMP1 MUC1 VCL INSL4 LAMTOR3 SLC19A2 TOM1 PACSIN2 ANO6 ECE1 ALDH9A1 ENO1 LAMP1 RPL5 SEPTIN9 RPL12 NCS1 WDR1 COL4A2 MPP2 DCXR ASS1 GDPD2 RPL18 CNNM3 RPL17 NCKAP1 H2AZ2 CSNK2A1 SLC29A1 ATP1A1 CHMP1A BRK1 CYFIP2 RPS27 GPM6B ITGAV EHD1 ULK3 SCARB2 PSMB5 RPL27A F13A1 PDCD6IP VPS29 ARPC4 NELL2 PROCR WLS H2BC18 SCARB1 VTCN1 CD59 RPS17 SLC44A2 SLITRK5 BANF1 PCBP1 NASP ACTR1A STX6 CCT5 COL6A3 KPNA2 UBA6 EFR3A SLC5A6 YKT6 RHOA SLC20A1 FLNB ACP2 RAB9A RPL6 MITD1 ESD B2M SLC4A7 ARF6 DHX9 NID1 LDLR SLC43A2 AHSA1 CTNNA2 ANTXR1 SNAP29 LGALS3BP ELOC BSG VCP LAMA4 EFNB1 NUMA1 CEMIP2 EHD3 SEMA7A RTN4 RAN PIP4K2C ARL8B CAV1 CALM2 TJP1 PPP2R1A PTPRJ DARS1 CDK1 CHP1 AFDN CACYBP CYFIP1 PIP5K1A PRMT1 LASP1 TFG SLC20A2 PCDH7 PFN2 PHACTR4 SNAP23 RAB6A VTI1B RPS20 PKM PANX1 ATP1B3 PLOD1 PIP4P1 DNAJA1 TMPRSS2 DDAH1 MET PDCD10 FARP1 RRM2 SNX27 STX7 PPIA GNB1 CSPG4 PPP1CB EPB41L2 PSCA SLC6A9 RAB35 EGFR HRAS IPO5 APOM FAT2 CLTCL1 BLVRB HSPE1 APLP2 TUBB4B FCGBP PPFIBP1 FAM151A MINK1 VPS4B PHGDH CSNK1G3 PIP4K2A MYO1E ARRDC1 UBE2D3 SH3GL1 FYN FCN1 HAPLN3 COPS5 NCSTN LRATD2 ITGB5 S100P MASP2 PSMD7 HUWE1 PRMT5 NUP210 PLSCR1 NLRP2 CPE PKP2 UFM1 RPL35A CLEC11A BOLA2 VAT1 TMEM106B SRGAP2 TPBG PXN HNRNPA1 LLGL1 PSMC1 NDNF DLG1 SERPINE2 AKR1A1 MACROH2A1 PKHD1L1 EDNRB NRP1 SLC31A1 CD320 TM7SF3 FERMT2 ITGA4 GAP43 CEP55 CROCC CNDP2 SRM PICALM HINT1 DIP2B CRISPLD1 FERMT3 PRDX2 TWF1 PPP2CA BGN RPS4X UBR4 PPP2R2A SLC34A2 PCBP2 COL18A1 DDX3X SUPT16H COCH ATP2B1 RARS1 MMP19 FRAS1 SDK1 RCN1 CAPZA2 CA2 ASNS HNRNPH1 CTTN APP EPB41L3 HABP2 PSMB4 LDHB CLTA ATP6V1E1 SOD1 CARHSP1 RPS2 TJP2 PLAUR VAMP8 SPOCK3 DPP4 CPVL FAM171A1 CSNK2B SLC39A4 VPS35 MME TBCA CPM COPB2 STIP1 RNF167 RAB1B NAP1L4 PRSS8 TNIK BAG5 PDCD6 LIN7C SLC35F6 EIF4G1 TSPAN9 NOP56 STXBP1 PLAT ZC3HAV1 GGH LARS1 AHCYL1 ARF3 SLC16A1 EIF3B PSMB6 HMGCS1 ATP2B4 SLC22A5 SLC4A2 CHMP5 CAPN1 GALNT1 GPC1 CLSTN1 RAP2C HEBP2 CAPN6 TNFRSF10C SRGN MSN SMPDL3B PCMT1 SEPTIN7 RAB5C QPRT RAD23B VPS25 EEA1 IMPDH2 LHFPL2 MYH9 ARF5 GOLM1 PTPRA RPS6 SHISA5 RPL31 RPL23 EIF3A GLOD4 SLC39A10 PSMD14 HAVCR1 ERBIN FZD5 RP2 H3-7 RAB10 LDHA MYL6 PAFAH1B2 PSMB2 SRSF2 ARF4 PSMB1 CD2AP PLEKHB2 CD58 ITGB2 C8B GDI2 MARCKS H1-2 BMP1 MYL12B HMMR CD276 RPS11 PXDN GLO1 CPNE1 MYOF FLOT1 RPS19 EIF3F EPS15L1 STUB1 PLXNB2 PSMD1 S100A10 RAB21 MCM2 ATP6V1B1 ABCA12 CHMP1B NPM1 ARPC2 SCRIB EPCAM PPP1CA NARS1 CLMP FDPS IGSF8 ATP2B3 L1CAM PAK2 GDE1 PKP3 MPP1 GNPDA1 CLIC1 RPS13 NEFL SLC1A5 GP1BB LAMA3 EPHB3 SLC12A4 ISYNA1 RPL24 RPL32 PTX3 ERVH48-1 TPM3 UBC PFDN2 LAP3 VTA1 RANBP1 SF3A3 CD109 PRPS2 ACHE LIN28B SPINT1 ARL3 MASP1 MPZL1 GPI APEH KARS1 VPS37C CAND1 ST14 MAT2A VCAN PCNA COL5A2 EFTUD2 CCT2 EEF1D MDH1 COPS4 CAPZB IDE ERVV-2 LRP1 ROBO1 RAB14 AHCY GNAQ PYGL LAMB1 PFKL DBI FAM168B ST13 DSTN CAPN7 PSMC4 DCTN1 PDLIM1 ITGA1 C6 TF VLDLR COL4A1 SORT1 ADH5 TINAGL1 TMEM237 FLT1 CFL1 SLCO4A1 ABCG2 SKP1 CA12 HNRNPC NAP1L1 HSPA1B ACTR2 ACSL4 SYNE2 PGM3 CD44 HNRNPD RAB1A HSPA4 TKT GAPDH COL4A6 AP2A1 TOP1 SDC4 VNN1 FMNL2 CTPS1 CFD PSMC2 PABPC4 VARS1 RAB8B TRIP10 ALDH16A1 VPS4A ABCA1 PAICS ERVW-1 PNP FASN S100A11 RPS28 MBL2 ADAM15 RO60 HAPLN1 LAMA2 ITGA2B PSMA3 MOXD1 MIF MCM4 RAP1B SLC7A6 CLIC4 PGAM1 RACGAP1 ACTC1 ACAN F11R EPB41 TSPAN1 CTNNB1 ERBB2 MAP4K4 RNF13 RPS23 ENPEP CCN3 PSMC6 ATP1B1 PODXL2 DDX17 MEGF8 DHX15 ENPP1 PFAS KRAS HS6ST2 SRC TCP1 PRDX1 ACLY GNG5 GPM6A TSG101 PABPC1 ILF2 CD9 JAM3 ATP11C CSF2RA RPL11 MFAP5 SLC2A1 CYRIB NPEPPS BAG2 CCT8 DYNLL1 SLC6A19 EIF3C SLC30A1 ATIC RPL15 PAFAH1B3 GJA5 SLC9A1 GPRC5B RHEB NOTCH2 CLTC PTK7 EXTL2 ATRN OCLN CHMP4A DDT JCHAIN WARS1 AHNAK ITM2B H2BC11 SLC28A3 CDC50A COPE ACTN1 S100A13 FHL1 CORO1C C11orf52 CNP RDX ATP6V1G1 RPL14 PSMA4 S100A14 ATP13A3 VASP ISM2 ACP3 TIMP2 XRCC5 ETF1 AOC1 CCT7 BAIAP2L1 LMNB1 GNA13 COL6A6 SNX2 EPHA4 CCT3 TSPAN14 PSMB7 IPO9 RPS3A GANAB APOD VWF LAMA5 GOLGA7 QSOX1 RPS25 TTYH3 SSBP1 C8G NHERF2 IARS1 HNRNPK C2orf72 USP14 BPNT2 CCBE1 IGF1R VANGL1 USP9X HDAC2 PEF1 H2AC21 MAPRE1 UBE2N ACTR3 TENM3 SLC44A1 UBQLN1 MELTF PLEC EIF3D MAN2A1 RPS15 ICOSLG GARS1 PFKP EEF1B2 AKAP12 UEVLD PLXNA2 SLC39A6 ATP6V1H RAB8A DAG1 TOR3A LOXL2 NEFM PLTP CPNE3 CAST TMEFF1 SLC16A3 PVR NPC1 PTTG1IP G3BP1 EEF1G RPL28 NANS XPO1 GNAI2
Column: Table1.XLSX-Supplementary_Table_2-Supplementary_Table_2_Protein_expression_changes_between_JAr_and_HEK_EVs

Paper: PMC11286576
